Paper: PMC3262029
Gene lists read by software from the paper's tables and supplementary files (Rummagene). Names were converted to human gene symbols, whatever the organism studied; row order is not kept.

Column: 1471-2164-12-624-S2.PDF-3-RPS15
Caption: two ATC flanks with a seven bp spacer, was strictly oriented and located approximately 6**2**  Additional file 2Supplementary Table S1. LTSM hits in human RP gene promoters The sequence set was generated by extraction of the genomic sequence from -500 to +500 relative to the TSS of each RP gene. 1 in the strand column indicates that the sequence element has the same orientation as the transcription start, -1 is the reversecomplement. The positions are given relative to the scanned sequence. The TSS is annotated at position 500. Bona fide LTSMs are marked light blue  Click here for file
Genes (5): RPL27, RPL35A, RPL5, RPS13, RPS3
